Paper: PMC7983944
Source: Rummagene, which extracts columns of genes from supplementary tables. Genes are given as human symbols even where the study used another organism, and not in the table's order.

Column: Table_1.DOCX-3-Flow_cytometry
Caption: analysis was performed as previously described (14), with the reagents and antibodies listed in **Supplementary Table 4**  Antibodies and reagents used for flow cytometry analyses and flow cytometry-based cell sorting experiments. NA, Not Applicable  Click here for additional data file
Genes (26): BTLA, CCR7, CD19, CD24, CD27, CD38, CD4, CD40, CD40LG, CD69, CD70, CD80, CD83, CD86, CD8A, CTLA4, FAS, HAVCR2, ICOS, ICOSLG, MUC1, PTPRC, TFRC, TIGIT, TNFRSF18, TNFRSF4
